Paper: PMC10759538
Gene lists read by software from the paper's tables and supplementary files (Rummagene). Names were converted to human gene symbols, whatever the organism studied; row order is not kept.

Column: 12864_2023_9893_MOESM7_ESM.xlsx-Sheet1-Label
Caption: Supplementary Material 7: The topological tables of TF genes
Genes (56): ELK4 FOXA1 FOXL1 NKX3-2 PPARG HSP90AA1 PDX1 CREB1 SREBF1 TFAP2A CEBPB FOXF2 POU2F2 ZNF354C JUND HNF4A MEF2A HSPA8 GATA2 HINFP JUN SRF PPP1CC FOS RUNX1 MAX RUNX2 SNRPD2 UBA52 RPSA PRDM1 YY1 IRF2 SOD1 RELA NFYA NFIC TP53 PAX2 E2F1 ESR1 SREBF2 KLF5 NKX2-5 NRF1 ITGAM RPL13A TP63 STAT1 BRCA1 SOX5 ARID3A FOXC1 USF2 PRRX2 PSMA5
